Source: Rummagene, which extracts columns of genes from supplementary tables. Genes are given as human symbols even where the study used another organism, and not in the table's order.

Genes (225): ACVR1B ADGRA2 AKT1 AKT2 AKT3 AMER1 APC ARAF ARFRP1 ARID1A ARID2 ASXL1 ATM ATR ATRX AURKA AXIN1 AXL BACH1 BAP1 BARD1 BCL2L1 BCL2L2 BCOR BCORL1 BRAF BRCA1 BRCA2 BRD4 BRIP1 CASP8 CCND1 CCND2 CCND3 CCNE1 CD274 CDC73 CDH1 CDH2 CDK4 CDK6 CDK8 CDKN1B CDKN2A CDKN2B CEBPA CHD2 CHD4 CHEK2 CREBBP CRKL CTCF CTNNB1 CUL3 CYLD DAXX DICER1 DNMT3A EGFR EMSY EP300 EPHA3 EPHA6 EPHA7 EPHB1 ERBB2 ERBB3 ERBB4 ERRFI1 EZH2 FANCA FANCC FANCD2 FANCI FAS FAT1 FBXW7 FGF10 FGF14 FGF19 FGF23 FGF3 FGF4 FGF6 FGFR1 FGFR2 FGFR3 FLCN FLT3 FOXP1 FRS2 FUBP1 GATA1 GATA2 GATA3 GATA4 GATA6 GNA13 GNAS GRIN2A HGF HNF1A HRAS IGF1 IGF2R IKBKE INPP4B IRS2 JAK1 JAK2 JUN KAT6A KDM5A KDM5C KDM6A KDR KEAP1 KEL KIT KMT2C KRAS LRP1B LRP6 LYN LZTR1 MAGI2 MAP2K4 MAP3K1 MAP3K13 MCL1 MDM2 MDM4 MEN1 MET MITF MPL MSH2 MSH6 MST1R MTOR MUTYH MYC MYCL MYCN NBN NCOR1 NF1 NF2 NFE2L2 NFKBIA NKX2-1 NOTCH1 NOTCH2 NOTCH3 NOTCH4 NRAS NTRK1 NTRK3 NUP93 PALB2 PARP4 PAX5 PBRM1 PDCD1LG2 PDGFRA PIK3C2B PIK3CA PIK3CB PIK3CG PIK3R1 PIK3R2 PMS2 POLE PRKCI PRKN PRSS8 PTCH2 PTEN PTPN11 PTPRD RAD50 RAD51 RAD51C RAF1 RB1 RBM10 REL RICTOR RNF43 ROS1 RPA1 RPTOR RUNX1 SDHA SETD2 SF3B1 SLIT2 SMAD2 SMAD3 SMAD4 SMARCA4 SOX10 SOX2 SOX9 SPEN SPTA1 SRC STAG2 STAT4 STK11 TBX3 TERT TET2 TNFRSF14 TNKS TOP1 TOP2A TP53 TRRAP TSC1 TSC2 VEGFA WT1 ZNF217 ZNF703
Column: Table1.xlsx-ICI_mutation-Table_S1_The_comparison_of_gene_mutation_frequencies_between_high-GMS_and_low-GMS_patients
Caption: Click here for additional data file

Paper: PMC8424112
